Paper: PMC11940624
Gene lists read by software from the paper's tables and supplementary files (Rummagene). Names were converted to human gene symbols, whatever the organism studied; row order is not kept.

Column: cancers-17-01019.nxml-Table_1-Gene
Genes (7): PTEN CDH1 TP53 BRCA1 BRCA2 STK11 PALB2
